Paper: PMC11497686
Gene lists read by software from the paper's tables and supplementary files (Rummagene). Names were converted to human gene symbols, whatever the organism studied; row order is not kept.

Column: ALZ-20-6146-s001.docx-0-gene; ALZ-20-6146-s003.xlsx-SupplemetaryTable7-Unnamed_4
Genes (77): TSPOAP1, EPDR1, SPPL2A, COX7C, JAZF1, TMEM106B, CD2AP, TPCN1, SEC61G, PLEKHA1, RHOH, FERMT2, CR1, TSPAN14, RASGEF1C, ACE, SLC24A4, SPDYE3, IL34, CASS4, HS3ST5, ADAM17, HLA-DQA1, NCK2, SCIMP, BCKDK, GRN, INPP5D, SORL1, SLC2A4RG, ICA1, WNT3, WDR12, SORT1, KLF16, EED, WDR81, FOXF1, APH1B, PTK2B, SHARPIN, RBCK1, ANKH, LILRB2, UMAD1, CTSH, ANK3, ADAMTS1, MME, CLU, MS4A4A, TNIP1, SNX1, UNC5CL, ABCA1, TREM2, IDUA, CLNK, MYO15A, CTSB, TREML2, DOC2A, APOE, PRKD3, MAF, BLNK, EPHA1, PLCG2, APP, SIGLEC11, ABI3, ABCA7, USP6NL, MINDY2, SPI1, BIN1, PRDM7

Column: ALZ-20-6146-s001.docx-0-locus
Genes (26): SORL1, CD2AP, PTK2B, FERMT2, ABI3, CLU, ADAMTS1, MAPT, ECHDC3, PLCG2, ACE, EPHA1, ADAM10, APH1B, CR1, CASS4, NME8, TREM2, INPP5D, SPPL2A, PICALM, ABCA7, KAT8, BIN1, TSPOAP1, IL34
